Paper: PMC5352362
Gene lists read by software from the paper's tables and supplementary files (Rummagene). Names were converted to human gene symbols, whatever the organism studied; row order is not kept.

Column: oncotarget-08-7801.nxml--name
Caption: cycles of: denaturation (94°C/30 s), annealing (50°C/40 s), extension (72°C/40 s), and final extension (72°C/**1**)  Primer sequences for PCRVEGFReverseALDOCCA9GLUT1CXCR4β-actin
Genes (5): ALDOC, CA9, CXCR4, SLC2A1, VEGFA
